Paper: PMC8248110
Source: Rummagene, which extracts columns of genes from supplementary tables. Genes are given as human symbols even where the study used another organism, and not in the table's order.

Column: MDS-36-1170-s006.docx-0-Host_gene_symbol
Caption: analyzed for differential expression in healthy control and iPD patient samples (Supporting Information Table **S3**)  Table S3. Basic characteristics and comparative PBMC circRNA expression in idiopathic PD patients and healthy controls. CircRNA size and expression in the brain as well as host transcript expression in the body. Means with their respective standard deviation (std) for both groups are shown. Statistically significant differences in comparison to healthy controls (unpaired t‐test) are highlighted in grey. Multiple comparison analysis (adjusted P‐values) calculated according to Benjamini‐Hochberg false discovery rate method. *According to Rybak et al. ** According to genotype‐tissue expression portal  Click here for additional data file
Genes (48): AFF2, AGTPBP1, ANKRD12, ATP6V0A1, BACH1, CORO1C, CSNK1G3, DNAI4, DNAJC6, DOP1B, EXOC6B, FAM120A, FKBP3, FUT8, HAT1, HIPK3, HOMER1, HTT, KDM4C, KIDINS220, LRCH3, MAPK8, MAPK9, MED12L, NIPSNAP2, PHC3, POMT1, PSEN1, R3HDM1, REPS1, RTN4, SANBR, SCLT1, SFMBT2, SLAIN1, SLAIN2, SLC38A1, SMARCA5, TMCC1, TMEM138, UBE2K, UBXN7, UIMC1, VMP1, VPS13C, ZFAND6, ZMYM4, ZNF292
